Source: Rummagene, which extracts columns of genes from supplementary tables. Genes are given as human symbols even where the study used another organism, and not in the table's order.

Genes (17): CXCR3 HRH2 ADRA1A FFAR4 HRH3 HTR3A ID1 SSTR2 HTR6 TAAR1 OPRM1 ADORA2B GPR119 FFAR2 ADRB3 ADORA3 CHRM3
Column: SC-017-D5SC06481C-s001.pdf-0-Unnamed_1

Paper: PMC12704515
